Gene lists read by software from the paper's tables and supplementary files (Rummagene). Names were converted to human gene symbols, whatever the organism studied; row order is not kept.

Genes (170): AASDHPPT, ADGRG3, ANKS1A, ARHGAP1, ATP6V1E1, ATXN1L, AXL, BAZ2A, BCL2, BCL2L13, BMF, BMP3, C18orf32, CAV1, CBX3, CCL22, CCND1, CCNE2, CDH1, CDK4, CDK6, CDKN1B, CLIC5, CNOT4, COA8, COPZ1, CPEB3, CRABP2, CTIF, CYTH3, DCTN5, DDA1, DDX19B, DGAT2L6, DNAAF3, DYRK3, E2F3, EDEM3, EFNB1, EVI5L, FICD, FKBP8, FOSL1, FOXN3, FZR1, GABBR2, GABRA3, GALNT7, GAS1, GIGYF1, GIT1, GMFB, GPR156, GRM7, GXYLT2, HIRIP3, HNF4A, HOXA13, HSP90AA1, HSPA13, HSPA1B, IER5, IFNLR1, IL6R, ITGA11, ITGB3, ITPR1, JARID2, KBTBD6, KLHDC10, KMT2D, LDHA, LNPK, MAP2K1, MAP4, MAPT, MAST3, MAZ, MBD6, MCFD2, MDM4, MET, MFSD8, MIGA1, MKLN1, MKNK2, MLLT1, MOAP1, MRNIP, MUC2, MYB, MYC, MYCN, NANOG, NEUROD2, NFE2L1, NOTCH1, NOTCH4, NUDT3, PABPC1, PAPLN, PDGFRA, PDGFRB, PDXK, PEG10, PGAP4, PHF19, PLA2G2D, PODXL, POLL, POTED, PPP1R11, PTPRJ, RAB11FIP4, RALY, RARG, RDH11, RGP1, RRAGD, RTL8A, RUNX2, RWDD2A, SAR1A, SATB2, SEC61A1, SESN2, SF3B3, SHANK3, SHMT1, SHOC2, SKI, SLC35G2, SLC4A2, SMAD4, SNAI1, SNCA, SOX2, SPAM1, SRSF2, SSBP2, SSX5, SYNGR2, TGFBR2, TGIF2, TJP1, TM9SF3, TMEM167A, TPCN2, TRPV2, TSN, TXNIP, UBL4A, UBXN2B, ULBP2, UNG, UST, VASN, VAV3, VCF1, VEZT, VPS37B, VPS37D, YY1, ZAP70, ZDHHC16, ZMYM4, ZNF551, ZNF614, ZNF623, ZNF644
Column: 13195_2021_862_MOESM3_ESM.xlsx-Additional_file_3-hsa-miR-34c-5p
Caption: There were **3**  Additional file 3. The target genes of the DEmiRNAs identified by meta-analysis and ABMDA

Genes (141): ABHD15, AKAP6, ALCAM, ALG10B, API5, APOBEC3F, ARGFX, ART4, ATP5MC1, BACE2, BARHL1, BORCS7, C19orf47, CACNG8, CAPZB, CBS, CCS, CKB, CLSPN, DENND6A, DPP8, EMC8, ETV7, FAHD1, FHIP2B, FLYWCH2, FN3K, FOXC1, FOXJ2, G3BP1, GDE1, GFRA1, GMEB1, GNE, GPC6, GPR156, GRK3, GUCA1B, HAND2, HEATR5A, HIC2, HINFP, IFNAR1, IGDCC3, IL21R, ILDR1, IPO9, KANK2, KIAA1549, KLHL27, KREMEN1, LARS1, LAYN, LMOD3, LYPLA1, MACC1, MAP4K2, MAPK3, MAPKAPK2, MAVS, MCRIP2, MINDY1, MIOX, MLLT1, MLLT6, MLXIP, MUC3A, NAV1, NCBP2, NDUFV3, NEK8, NFIX, NOTCH3, NTMT1, NUCB1, ORMDL2, P4HB, PCSK9, PDGFRA, PEX26, PGAM1, PGAM4, PHF20, PLEKHG2, PLIN3, POLR3A, PPDPF, PRKN, PRRT2, PSPH, PTMA, PTPN14, PURB, QNG1, RASSF9, RHOA, RHOBTB3, RNF19B, RNF20, RO60, RRP36, RSBN1L, SACK1H, SLC26A2, SLC35B2, SMARCD1, SPON2, SPPL3, SRF, SRSF10, STX6, SUSD1, SYT7, TAOK1, THAP1, TIMM22, TIMM29, TNFAIP8, TRAF1, TRAT1, TRMT9B, UTP6, VHL, WDPCP, XPC, YIPF4, ZFAND4, ZMYM1, ZNF101, ZNF276, ZNF384, ZNF556, ZNF662, ZNF677, ZNF70, ZNF708, ZNF747, ZNF793, ZNF813, ZYG11A, ZYG11B
Column: 13195_2021_862_MOESM3_ESM.xlsx-Additional_file_3-hsa-miR-483-5p
Caption: There were **3**  Additional file 3. The target genes of the DEmiRNAs identified by meta-analysis and ABMDA

Genes (66): ABCF2, ARF6, ARHGAP5, BAG2, BASP1, BTF3L4, CADM1, CCDC14, CD40, CDK4, CENPN, CIT, CLDN10, CMSS1, CRIPT, DCTN4, DENND5B, DOCK3, EPGN, FAM217B, FBN1, FOXO1, FOXP1, FPR1, G3BP2, H3-3B, HAT1, HMGA1, HPGD, ID4, IGF1R, IGSF3, LTBP2, MACROD2, MARCHF4, MBD4, METTL27, NRP2, OLFM4, PCCA, PIK3R1, PIM1, PTEN, RBM12B, RBM22, RCOR3, SAPCD2, SEC23IP, SEL1L3, SERPINE1, SMAD2, SNAI1, SP4, SPRTN, TENT5A, TM4SF20, TMED1, TTC8, UBASH3B, UBE2S, UTP4, YAE1, ZDHHC20, ZIC5, ZNF460, ZNRF2
Column: 13195_2021_862_MOESM3_ESM.xlsx-Additional_file_3-hsa-miR-486-5p
Caption: There were **3**  Additional file 3. The target genes of the DEmiRNAs identified by meta-analysis and ABMDA

Genes (71): AGBL5, ASXL2, B2M, B4GALT5, C8orf33, CA12, CDC27, CDK6, COL23A1, COMMD4, CRK, CRYBG1, CSRP1, CYP4F11, DCTN2, EFCAB11, ELAVL2, EMP2, ENTHD1, FCN2, FRS2, FSCN1, GTPBP2, IBA57, IL21R, KCNJ6, KMO, LRRC58, LYSMD3, MANBAL, MGAT5, MRRF, MSI1, MTHFD2, NAA30, NCAPG2, NLGN4X, NPTXR, OIP5, PEG10, PITRM1, PLCB1, PLEKHB2, PSMG1, RBM3, RPL4, RPS27, RTF2, SESN1, SET, SIGLEC15, SLC2A12, SMIM13, SNRPD3, SOCS7, SOD2, SSTR1, STARD7, TBL1XR1, TLCD2, TMEM135, TNIP3, TOMM40L, TRDN, TRIM72, UGT2B10, WSB1, ZBTB43, ZC3H12C, ZNF460, ZSWIM6
Column: 13195_2021_862_MOESM3_ESM.xlsx-Additional_file_3-hsa-miR-502-3p
Caption: There were **3**  Additional file 3. The target genes of the DEmiRNAs identified by meta-analysis and ABMDA

Genes (1212): A1CF, AAK1, ABCA1, ABCG8, ABHD15, ABHD18, ABHD2, ABI2, ACADSB, ACAP2, ACBD5, ACER2, ACIN1, ACOT9, ACOX1, ACSL4, ACTR2, ACVR1B, ADAR, ADARB1, ADAT2, ADD1, AFF1, AGFG2, AGMAT, AGO1, AGO3, AKAP11, AKR7A2, AKTIP, ALDH9A1, ANAPC5, ANG, ANKFY1, ANKH, ANKIB1, ANKRD12, ANKRD13C, ANKRD29, ANKRD33B, ANKRD50, ANKRD52, ANKS4B, AP1AR, AP1G1, AP2A2, APBB2, APLP2, APOH, ARAP2, ARCN1, ARHGAP1, ARHGAP12, ARHGAP32, ARHGAP35, ARHGAP42, ARHGEF18, ARHGEF7, ARID4B, ARIH2, ARL1, ARL9, ARPC2, ARSJ, ASB1, ASB16, ASF1A, ATAD2, ATAT1, ATG14, ATG16L1, ATG2A, ATG2B, ATL3, ATP1B3, ATP2B1, ATP5F1B, ATP6V0E1, ATXN1, ATXN7L3B, B2M, BAG2, BAGE5, BAZ2A, BBX, BCAS4, BCL2L11, BCL2L2, BHMT2, BICD2, BIRC5, BKGD, BLOC1S3, BMP2, BMP8B, BMPR2, BNIP2, BRI3BP, BRMS1L, BSCL2, BTBD10, BTBD7, BTF3L4, BTG2, BTG3, BTN3A1, BTN3A2, BTN3A3, BZW1, C14orf119, C15orf40, C17orf75, C18orf32, C1orf50, C2orf69, C3orf38, C5orf22, C6orf120, C6orf62, C9orf40, CABLES1, CADM2, CALCOCO2, CAMK2N2, CAMTA1, CAP1, CAPN15, CAPRIN2, CAPZA2, CASP2, CAV1, CAV2, CAVIN1, CBX1, CBX3, CBX5, CBX8, CCDC125, CCDC137, CCDC198, CCDC30, CCDC47, CCDC6, CCDC71L, CCDC88C, CCL1, CCL5, CCND1, CCNG2, CCP110, CCSER2, CCT8, CD164, CD28, CD46, CD47, CDC16, CDC37L1, CDHR1, CDIN1, CDIPT, CDKN1A, CENPQ, CEP104, CEP170, CEP43, CEP57, CEP72, CEP97, CERCAM, CERS2, CFL2, CHAF1A, CHD9, CHIC1, CHSY1, CHURC1, CIT, CKAP2, CLEC12B, CLIC4, CLIP4, CLN8, CLOCK, CMPK1, CMTR2, CNKSR3, CNOT12, CNOT4, CNOT6L, CNOT7, COIL, COQ2, COX19, COX6B1, CPOX, CPPED1, CPS1, CPT1A, CRCP, CREB1, CREBRF, CRELD2, CRISPLD2, CRK, CROT, CRTC3, CRY2, CSDE1, CSNK1A1, CSNK1G1, CTC1, CTSS, CXCL8, CXorf38, CYB5A, CYBRD1, CYCS, CYLD, DAB2, DAPK3, DCAF8, DCBLD2, DCPH1, DCTN1, DCTN4, DCTN5, DCTN6, DDHD1, DDI2, DDX39B, DDX46, DDX5, DEGS1, DENND11, DENND5B, DHODH, DIS3L, DMAC2, DMKN, DNAAF10, DNAJB13, DNAJB4, DNAJB6, DNAJB9, DNAJC10, DNAJC27, DNAJC28, DNAL1, DNM1L, DNMT3B, DNTTIP2, DORIP1, DPP8, DPP9, DPYSL2, DRAXIN, DSPP, DSTYK, DUSP18, DUSP2, DUSP8, DVL3, DYNC1LI2, DYRK2, DZIP3, E2F1, E2F2, E2F3, E2F5, EAPP, EEA1, EEF1A1, EEIG1, EFCAB11, EFCAB14, EGLN3, EGR2, EIF2B2, EIF2S1, EIF4A2, EIF4G2, EIF4H, EIF5A2, ELAC2, ELAVL1, ELAVL2, ELK4, ELOC, EMC1, EMSY, ENPP5, ENTPD4, ENTPD7, EPHA4, EPHA7, EPS15L1, ERAP1, EREG, ERGIC2, ERLIN2, ESR2, ETF1, EXO5, EZH1, EZH2, F2R, F2RL1, F2RL3, F3, FAAP24, FAF2, FAH, FAHD1, FAM117B, FAM241A, FAM3C, FAM89A, FASN, FAXC, FBXL3, FBXL5, FBXL7, FBXO10, FBXO21, FBXO31, FBXO48, FCHO2, FEM1A, FEM1B, FEM1C, FEZ2, FHDC1, FHIP2A, FICD, FIGNL1, FJX1, FKBP14, FKBP7, FMNL2, FMNL3, FNBP1L, FOXA1, FOXC1, FOXJ2, FOXJ3, FOXK1, FOXK2, FOXO3, FOXQ1, FOXRED2, FRMD6, FRS2, FXYD5, FYCO1, FZD9, GAB1, GABBR1, GABPB1, GAK, GAPDH, GATA6, GATAD1, GBF1, GBP3, GDF11, GEMIN8, GID4, GIGYF1, GINS4, GLI3, GLO1, GNA12, GNAS, GNB4, GNB5, GNPTAB, GNS, GOLGA1, GOLGA2, GPAM, GPATCH2, GPN3, GPR137B, GPR137C, GPR155, GPR157, GPR183, GPRIN3, GPS1, GRAMD1A, GRB2, GRID2IP, GRK3, GRK7, GRPEL2, GRSF1, GTF2H2C, GTF2H3, GTF2IRD2, GTF2IRD2B, H1-0, H2AC25, H2BC11, H2BC5, H3C15, H3C2, H4C15, HARS1, HAS2, HAUS8, HBP1, HCCS, HDDC2, HDGF, HECA, HEG1, HERPUD1, HIF1A, HIF1AN, HIP1, HK1, HLA-F, HMBOX1, HMGB1, HMGB2, HMGB3, HNRNPM, HNRNPR, HOOK1, HOOK3, HOXD11, HPS1, HS3ST1, HSPA4L, HSPA8, HUWE1, HYCC2, HYPK, IBA57, ICA1L, ICAM1, ICAM4, ICMT, IER3, IFNAR1, IFNAR2, IGF2, IKZF4, INPP5F, IP6K1, IPO5, IQSEC1, IRAK4, IRF1, ISCA2, ISOC1, ISY1, ITCH, ITGA2, ITGB1, ITGB8, ITPA, ITPKB, JAK1, JUN, KAT2B, KATNAL1, KCNA7, KCNB1, KCND3, KCNJ8, KCNK6, KCNMB1, KDM3B, KDM6B, KIAA0232, KIAA0513, KIAA1191, KIF23, KIF6, KIFBP, KLB, KLF10, KLF11, KLF3, KLF6, KLF9, KLHDC2, KLHL15, KLHL20, KLHL27, KLHL28, KLHL36, KLRD1, KMT2B, KMT2D, KMT5B, KPNA2, KPNA6, KRT10, LAMC1, LAMTOR1, LAPTM4A, LAPTM4B, LASP1, LATS2, LDHD, LDLR, LEPROT, LGSN, LHFPL2, LIAS, LIMA1, LIMK1, LIX1L, LLPH, LNPK, LOXL1, LPAR2, LPGAT1, LRIF1, LRP12, LRP3, LRPAP1, LRRC58, LRRD1, LSM3, LUZP1, LUZP2, LY6G5B, LYSMD3, LYST, LZIC, M6PR, MAD2L1, MAK16, MAN1C1, MAN2B2, MANEAL, MAP3K13, MAP3K14, MAP3K2, MAP3K3, MAP3K4, MAP7, MAPK1, MAPK9, MAPKAPK5, MAPRE3, MARCHF6, MARK2, MASTL, MAVS, MCC, MCL1, MCM5, MDM2, MECP2, MED12L, MED13L, MED16, MED17, MED18, MED21, MELK, METTL8, MFN1, MFN2, MFSD2A, MFSD8, MGLL, MICALL1, MICB, MICOS10-NBL1, MIDEAS, MIDN, MIMS1, MINK1, MIXL1, MKNK2, MKRN1, MLLT1, MLLT6, MLXIP, MMP3, MOB1A, MORC1, MORF4L1, MOSMO, MPG, MPPE1, MRPS10, MSANTD4, MSH3, MSMO1, MT-ATP6, MTF1, MTMR3, MTMR9, MTPAP, MTRFR, MTSS2, MXD1, MXI1, MYC, MYH9, MYLIP, MYLK3, MYO19, MYO1D, MYO1E, MYO1F, MYO9B, MYPN, MZT1, N4BP1, N4BP2L2, NAA30, NAA50, NABP1, NACC2, NAGK, NARS1, NBEAL2, NBL1, NBPF15, NCAPD2, NCOA3, NDEL1, NEK8, NETO2, NFAT5, NFATC2IP, NFIB, NFKBIA, NHLRC3, NIBAN1, NIN, NIPA1, NKIRAS1, NME6, NOB1, NONO, NPAS2, NPAT, NPEPPS, NPM1, NPNT, NR2C2, NR2C2AP, NR2F6, NR3C1, NR4A1, NRBP1, NRIP3, NSD2, NTHL1, NUAK1, NUBP1, NUDT3, NUFIP2, NUGGC, NUP107, NUP153, NUP188, NUP205, NUP35, NUP58, NUP98, OCIAD1, OCRL, OLAH, ORAI1, ORAI2, ORMDL3, OSR1, OSTM1, OTUD4, OXR1, PAFAH1B1, PAK6, PANK3, PAPOLA, PARD3, PARD6B, PBRM1, PBX3, PBXIP1, PCBP2, PCID2, PCLAF, PCMTD1, PCNX2, PDCD4, PDE3B, PDE4C, PDGFB, PDHB, PDPK1, PDRG1, PDZD11, PEA15, PEAK1, PFAS, PFKFB2, PFKP, PGAM1, PGM2L1, PGP, PHAF1, PHC3, PHF10, PHF6, PHLPP2, PHTF2, PI4KA, PIGO, PIK3R2, PIP4K2A, PIP4K2C, PITPNA, PIWIL2, PKD2, PKMYT1, PKNOX1, PLAGL2, PLEKHA1, PLEKHM1, PLEKHO2, PLRG1, PLS1, PLXNA1, PMAIP1, PNPLA4, PNRC1, POFUT1, POFUT3, POGK, POLE, POLM, POLQ, POLR1B, POLR2A, POLR3A, POLR3F, POLR3G, PPAN, PPM1H, PPP1R12B, PPP1R15B, PPP1R3B, PPP3R1, PPP6C, PPP6R2, PPP6R3, PPTC7, PRICKLE4, PRIM1, PRKACB, PRKAR1A, PRKCB, PRKCI, PRNP, PRPF4, PRPF8, PRR14L, PRRG1, PRRG4, PRUNE2, PRXL2A, PSMD11, PSMD4, PTEN, PTGER4, PTGES3, PTGFRN, PTGIS, PTGR3, PTP4A1, PTPDC1, PTPN4, PURA, PURB, PVR, PXK, PXYLP1, PYGL, QKI, QRFPR, QSOX1, RAB10, RAB11FIP1, RAB12, RAB22A, RAB30, RAB3IP, RAB42, RAB5B, RAB8B, RABEP1, RABGAP1L, RACGAP1, RAN, RANGAP1, RAP2C, RAPGEF4, RB1, RBBP7, RBM12B, RBM20, RBM23, RBM41, RCCD1, REEP3, REEP5, RESF1, REST, REV1, REV3L, RFC3, RFK, RFXANK, RFXAP, RGMB, RHEBL1, RHOC, RIF1, RLIM, RMDN3, RMND1, RMND5B, RNASEH1, RND3, RNF115, RNF145, RNF19B, RNF216, RNF220, RNF34, RNF44, RORA, RPA2, RPF2, RPL14, RPL17, RPL17-C18orf32, RPL27, RPL30, RPL7A, RPL9, RPRD2, RPS27A, RPS6KA4, RPS6KA5, RRAGD, RRAS2, RRM2, RRN3, RSRP1, RTN2, RUFY2, RUNDC1, RUNX3, RYBP, SACK1D, SACS, SALL3, SAMD12, SAMD4B, SAMD8, SAMD9L, SAMTOR, SANBR, SASH1, SCAMP2, SCAMP5, SCD, SEC16A, SEC23A, SEC23IP, SEMA4B, SEMA7A, SENP1, SERF1A, SERF1B, SERF2, SERINC1, SERTAD2, SESN1, SESN2, SESN3, SET, SF3B3, SFXN5, SGMS1, SGPL1, SGTB, SH3BP4, SH3BP5, SH3GLB1, SH3PXD2A, SHOC2, SIK1, SIKE1, SKI, SKIL, SLAIN2, SLC12A6, SLC16A9, SLC19A1, SLC1A5, SLC22A23, SLC25A33, SLC25A44, SLC25A46, SLC28A1, SLC29A2, SLC2A4, SLC30A1, SLC30A7, SLC35F5, SLC35F6, SLC4A7, SLC5A3, SLC6A4, SLC7A11, SLC9A6, SLCO5A1, SLK, SMAD4, SMAD5, SMAD6, SMAD7, SMG6, SMG7, SMIM13, SMOC1, SNAP47, SNAPIN, SND1, SNTB2, SNX16, SNX9, SOCS5, SOCS7, SOD2, SON, SORCS2, SOWAHC, SOX4, SP2, SP4, SPATA2, SPCS1, SPIB, SPOPL, SPRED1, SPTBN1, SPTLC2, SQSTM1, SRCAP, SREK1IP1, SRPK1, SRSF2, SSH2, SSX2IP, STAC2, STAT3, STC2, STK11, STK11IP, STK17B, STX16, STX4, STX6, STYX, SUCO, SUGP1, SUSD6, SYBU, SYNJ2BP, SYNPO2L, TADA2B, TAF4, TAF6, TAF8, TANC1, TAX1BP1, TBC1D17, TBC1D20, TBCC, TBL1XR1, TCF4, TCF7L2, TELO2, TENT4A, TENT4B, TENT5C, TET3, TFAM, TGFB1, TGFBR2, TGOLN2, THEM4, TIMM17A, TIPE1, TLCD3A, TLE3, TLR7, TM4SF5, TMBIM6, TMEM100, TMEM123, TMEM127, TMEM131L, TMEM134, TMEM138, TMEM167A, TMEM168, TMEM196, TMEM200C, TMEM242, TMEM245, TMEM267, TMEM38A, TMEM64, TMEM67, TMEM9B, TMOD3, TMX3, TNFAIP1, TNFRSF10B, TNFRSF21, TNIP3, TNKS2, TNRC6A, TNRC6B, TOLLIP, TOPORS, TP53INP1, TPK1, TPM4, TPRG1L, TRAF3IP2, TRAK1, TRAM1, TRAPPC10, TRAPPC14, TRAPPC2, TRIM32, TRIM37, TRIM65, TRIM8, TRIOBP, TRIP10, TRPC4AP, TSG101, TSKU, TSN, TSPAN6, TSR1, TTC9, TTPAL, TUSC2, TUT1, TWF1, TXK, TXLNA, TXNIP, TYSND1, TYW5, U2SURP, UBAP2L, UBC, UBE2J1, UBE2L3, UBE2M, UBE2O, UBE2Q2, UBE2V2, UBE3B, UBFD1, UBN1, UBOX5, UBR1, UBR5, UBXN2A, UGCG, ULK1, UNC45A, UNK, UNKL, UPF1, UQCRC1, USP16, USP21, USP28, USP3, USP32, USP48, UXS1, VAMP7, VAT1, VCPKMT, VDAC1, VEGFA, VLDLR, VMA21, VPS13C, VPS26A, VPS50, VPS53, VTI1A, WAC, WASL, WDR1, WDR26, WDR33, WDR37, WDR53, WDR73, WDR89, WEE1, WIPF2, WIZ, WNK3, WNT2B, WSB1, WWC1, XBP1, XIAP, XIRP2, XTBD1, XYLT2, YIPF4, YOD1, YTHDC1, YWHAQ, YWHAZ, YY1, ZBED1, ZBTB18, ZBTB21, ZBTB25, ZBTB3, ZBTB33, ZBTB37, ZBTB4, ZBTB41, ZBTB5, ZBTB6, ZBTB7A, ZBTB9, ZC3H12C, ZC3H7A, ZCCHC14, ZDHHC20, ZFP91, ZFYVE21, ZFYVE26, ZFYVE9, ZIC2, ZIC5, ZMAT3, ZMIZ1, ZMYM1, ZNF107, ZNF12, ZNF143, ZNF148, ZNF174, ZNF180, ZNF202, ZNF217, ZNF264, ZNF280B, ZNF280C, ZNF347, ZNF35, ZNF354B, ZNF384, ZNF385A, ZNF417, ZNF426, ZNF446, ZNF454, ZNF514, ZNF532, ZNF578, ZNF597, ZNF652, ZNF665, ZNF681, ZNF682, ZNF7, ZNF70, ZNF706, ZNF76, ZNF770, ZNF780A, ZNF785, ZNF786, ZNF800, ZNF805, ZNF813, ZNF93, ZNFX1, ZNRF3, ZRANB1, ZSWIM1, ZYG11A
Column: 13195_2021_862_MOESM3_ESM.xlsx-Additional_file_3-hsa-miR-93-5p
Caption: There were **3**  Additional file 3. The target genes of the DEmiRNAs identified by meta-analysis and ABMDA

Genes (1211): AARSD1, AATF, ABCB10, ABCB8, ABCC1, ABCF1, ABHD17C, ABL1, ABT1, ACACA, ACER2, ACOT9, ACP3, ACSL1, ACTA1, ACTB, ACTG1, ACTN4, ACVR1, ADCK2, ADCY1, ADGRG1, ADGRL2, ADH5, ADIPOR2, ADNP, ADRM1, AFF4, AFG1L, AGFG2, AGL, AGO1, AGO2, AGO3, AHCTF1, AHCYL1, AHCYL2, AHR, AIDA, AK4, AKAP8, AKR1A1, AKT2, ALDH7A1, ALG3, AMD1, AMPH, ANAPC1, ANKRD17, ANKRD46, ANKRD52, ANKZF1, ANP32E, ANTXR1, ANXA8, ANXA8L1, AP1S1, AP3M1, APPL1, APRT, AQP6, AR, ARCN1, AREL1, ARFIP2, ARHGAP17, ARHGAP26, ARHGEF5, ARID3A, ARID3B, ARIH1, ARL15, ARL6IP1, ARL8B, ARPP19, ASCC3, ASIC1, ASPA, ASPNAT, ASPSCR1, ATAD3B, ATE1, ATG12, ATG4B, ATG9A, ATOX1, ATP1A1, ATP2A2, ATP6V0A1, ATP6V1F, ATP6V1G1, ATXN1L, ATXN2, ATXN2L, ATXN7L3, ATXN7L3B, AUP1, AURKA, AURKB, BACH1, BAG5, BAG6, BAHD1, BAZ1A, BAZ1B, BAZ2A, BBS7, BCAS4, BCAT1, BCL7A, BCOR, BCORL1, BEND4, BFSP1, BGLAP, BIRC5, BIRC6, BMP7, BNIP3L, BRD2, BRI3BP, BRPF1, BRPF3, BTBD9, BTG2, BZW1, BZW2, C11orf52, C19orf47, C19orf53, C1GALT1, C1RL, C1orf21, C1orf210, C5orf15, C5orf24, C6orf62, CA12, CACNG8, CALCOCO2, CALU, CAPG, CARHSP1, CASTOR2, CBFB, CBX5, CBX6, CCDC134, CCDC186, CCDC71, CCNA1, CCNA2, CCNB1, CCNB2, CCND1, CCND2, CCND3, CCNF, CCNG1, CCNJ, CCNK, CCNT2, CCNY, CD151, CD2BP2, CD59, CD81, CD99, CDC25A, CDC34, CDCA7, CDCA8, CDIPT, CDK6, CDKAL1, CDKN1A, CDKN1B, CDV3, CELF1, CEMIP2, CENPB, CENPV, CEP120, CEP126, CEP135, CHAF1A, CHD1, CHD3, CHD4, CHD7, CHMP2A, CHMP3, CHPF2, CHRAC1, CHTOP, CIAO1, CIAO2A, CIZ1, CKAP2, CKB, CKS2, CLCA2, CLDN12, CLINT1, CLPX, CLUH, CMC1, CNDP2, CNNM3, CNOT1, CNOT2, COIL, COL3A1, COL8A1, COLEC12, COMMD9, COPG1, COPS2, COX6B1, COX7B, CPA4, CPEB1, CPEB3, CPEB4, CPED1, CPSF1, CPTP, CRKL, CRX, CRY2, CS, CSNK1D, CSNK2A1, CTBP2, CTCF, CTHRC1, CTPS1, CTR9, CUL1, CUL2, CUL3, CUX1, CXCL8, CYP1A2, CYP2J2, CYRIB, CYSTM1, DAB2IP, DBNDD2, DBNL, DCAF7, DCD, DCTD, DCTPP1, DDX10, DDX17, DDX18, DDX20, DDX21, DDX28, DDX41, DDX49, DEDD, DELE1, DENND4B, DENR, DFFA, DHTKD1, DHX16, DHX33, DHX57, DHX9, DIABLO, DIAPH1, DICER1, DISC1, DLAT, DLC1, DMD, DNA2, DNAAF5, DNAH9, DNAJC1, DNAJC11, DNAJC28, DNAJC8, DNAL1, DNM3, DNMBP, DOCK5, DPF2, DPYSL5, DRAXIN, DRG2, DSG2, DSP, DTX3L, DUSP1, DUSP12, DUSP23, DVL3, DYNC1H1, DYRK3, DZIP1, E2F2, E2F3, E2F5, E2F6, E2F7, EAF1, ECHDC1, EDEM3, EDN1, EEF1A1, EEF1E1, EEF2, EFCAB14, EFHD2, EHD4, EIF2AK1, EIF2B3, EIF3C, EIF3D, EIF4A1, EIF4A2, EIF4A3, EIF4G2, ELK4, ELMOD2, ELOVL1, EMC6, EMILIN2, ENG, ENTPD4, ENTPD6, EP300, EPB41L3, EPHA4, ERAP2, ERC1, ERCC1, ERGIC2, ERGIC3, ERO1A, ESPL1, ETFA, EZH2, F2, FADS2, FAM131A, FAM222B, FAM43A, FANCD2, FARP1, FASTKD4, FBXL20, FBXW2, FEN1, FERRY3, FGFRL1, FIGN, FLAD1, FLII, FLNA, FMNL3, FMO4, FNDC3A, FNDC9, FOXK1, FOXRED1, FOXRED2, FPR1, FSTL1, FTO, FXN, FXR2, FZD9, GABPB1, GABPB2, GALNT11, GALNT2, GAPDH, GAPVD1, GATA6, GATC, GATM, GBF1, GCN1, GDE1, GDF11, GDPD5, GEMIN5, GEMIN7, GET3, GFM2, GGA3, GGCT, GGPS1, GLB1, GLO1, GNAS, GNB1, GNG5, GOLGA4, GPAT4, GPATCH1, GPATCH4, GPHN, GPI, GPM6B, GPX7, GRPEL2, GSK3A, GSPT1, GSR, GTF2I, GTF3C1, GTF3C4, GTPBP3, GYG1, GYS1, GYS2, GZF1, H1-2, H2BC12, H2BC5, H3C2, HADHA, HAND1, HARS1, HASPIN, HAUS6, HCFC1, HELLS, HERPUD1, HES1, HGH1, HGS, HIF1A, HIPK1, HK1, HMGA1, HMGA2, HMGB1, HMGCS1, HNRNPDL, HNRNPF, HNRNPL, HNRNPUL1, HOXD11, HRAS, HS2ST1, HSF2, HSP90AA1, HSPA1B, HSPA8, HTT, HUWE1, HYCC1, IARS2, IBA57, ICOSLG, IDI1, IFIT5, IFNB1, IFNLR1, IFRD1, IGDCC4, IGF1R, IGF2BP1, IGF2BP2, IGF2BP3, IGHMBP2, IGSF3, IGSF8, IKZF3, IL17RC, IL6R, IMPDH1, IMPDH2, INPPL1, INTS1, INTS11, INTS14, INTS5, INTS7, IP6K1, IPCEF1, IPO11, IPO4, IPO7, IPO8, IPO9, IRF2BP2, IRS2, IRS4, ISOC2, ITGA3, ITGB5, JAG1, KCNC4, KCTD12, KCTD21, KDELR1, KDM4A, KHSRP, KIAA0930, KIAA1143, KIAA1328, KIAA1549, KIAA1586, KIDINS220, KIF1C, KIF27, KIF2A, KIFC1, KLHDC8B, KLHL11, KMT2D, KPNA5, KPNA6, KREMEN1, KXD1, KYAT3, L3MBTL4, LACTB2, LARP1, LBR, LDLR, LEFTY1, LGR4, LIMD2, LIN28A, LIN28B, LLPH, LMAN2, LPCAT3, LPGAT1, LPL, LRATD2, LRIG1, LRIG3, LRRC20, LRRC40, LRRC41, LRRC47, LRRC8A, LSG1, LSM6, LTA4H, LYN, LZIC, MAB21L1, MAGEA12, MAGEA3, MAGEA6, MANSC1, MAP2K2, MAP2K7, MAP4, MAP7, MAP7D1, MAPK1, MAPK6, MARCHF6, MARCKSL1, MARS2, MAT2B, MBD2, MBD6, MCAT, MCF2L2, MCM4, MCM7, MDM4, MED13, MED14, MED25, MED28, MEF2C, MEF2D, MFSD8, MGME1, MIB1, MIDN, MIEF1, MIEN1, MIER2, MIOS, MIPEP, MKRN2, MLLT1, MLLT10, MMACHC, MMS22L, MOB1A, MOB1B, MOV10, MPG, MPND, MRM1, MRM3, MRPL12, MRPL37, MRPL47, MRPS11, MRPS24, MRPS33, MSANTD2, MSI1, MSI2, MSN, MT-ATP6, MT-CO1, MT-CO2, MT-CO3, MT-ND1, MT-ND2, MT-ND4, MT-ND4L, MT-ND5, MTFP1, MTPN, MTRR, MTSS2, MTUS1, MTX3, MXD1, MYC, MYCBP, MYO18A, MYO1C, MYO1E, NAA10, NAA15, NAA20, NAA25, NAA30, NAA40, NAA50, NABP2, NACA, NAF1, NAP1L1, NARS2, NBPF15, NCAPD2, NCAPG2, NCKIPSD, NCOA3, NCOA5, NCOR1, NDRG1, NDUFA10, NDUFAF7, NEDD4, NEK9, NFATC1, NFATC3, NFKBIA, NFU1, NHERF1, NHLRC2, NHLRC3, NHSL1, NIPBL, NKAPD1, NLE1, NME4, NME6, NOA1, NOL6, NOLC1, NOM1, NOMO3, NOP14, NOP53, NPTN, NR2E1, NR6A1, NRAS, NRDC, NSA2, NSD1, NSMCE4A, NSUN2, NT5DC2, NUBP2, NUCB2, NUCKS1, NUDT19, NUP153, NUP155, NUP214, NUP35, NUSAP1, NVL, NXN, NXT2, OCLN, ODR4, ONECUT2, OPA3, OPRL1, ORC4, OSBPL10, OSTM1, OTUB1, OTULINL, OXA1L, OXNAD1, OXR1, PA2G4, PAAF1, PABPC1, PAFAH1B3, PAFAH2, PAK1, PALD1, PAPOLA, PAPSS1, PARP16, PARVB, PAX3, PBX2, PCBP2, PCCB, PCGF3, PCYT1A, PCYT1B, PCYT2, PDCD10, PDCD11, PDCL3, PDE12, PDGFB, PDGFRA, PDHX, PDK1, PDLIM5, PDP2, PDPR, PDS5A, PDZD8, PEG10, PER1, PEX11B, PEX6, PFKM, PFN1, PGM1, PGM2L1, PGM3, PGRMC1, PHACTR4, PHKA1, PIGG, PIGU, PIH1D1, PIP4P1, PITHD1, PLAGL2, PLCB3, PLCG2, PLD3, PLEKHA3, PLEKHO1, PLK1, PLXDC2, PLXNB2, PLXND1, PM20D2, PMAIP1, PMF1, PMPCA, POFUT3, POLD2, POLL, POLR1A, POLR1B, POLR2A, POLR2C, POLR2D, POLR2H, POLR2L, POLR3B, POLR3D, POLR3G, POM121, POM121C, POP1, POTEG, POTEM, PPARGC1A, PPID, PPM1G, PPP1R12C, PPP1R15B, PPP1R16B, PPP1R7, PPP2R2A, PPP2R5E, PPRC1, PRAF2, PRDM1, PRDM4, PRIM1, PRIM2, PRKAA2, PRKAR2A, PRKD1, PRORP, PRPF19, PRPF8, PRPS1, PRR5-ARHGAP8, PRRC2A, PRRC2B, PRSS22, PRTG, PRXL2A, PSD3, PSMD9, PSME3, PSMG4, PTCD1, PTGES2, PTGFRN, PTGR3, PTGS2, PTP4A2, PTPN23, PTTG1, PUM1, PUS1, PVR, PXDN, PYCR3, QDPR, QKI, QRSL1, RAB10, RAB11FIP4, RAB19, RAB38, RAB3GAP2, RAB40C, RABL2A, RABL2B, RAD18, RAI1, RALB, RALGAPB, RANBP6, RAP2C, RBBP6, RBFOX1, RBFOX2, RBM12, RBM12B, RBM19, RBM22, RBM34, RBPJ, RCAN1, RCC1L, RDH10, RDX, REEP4, REPS1, RFC2, RFFL, RHBDF2, RHD, RHOB, RHOG, RIMOC1, RIOK2, RIOK3, RNASE10, RNF115, RNF144B, RNF40, RNF44, RNFT1, RNMT, RO60, RPAP1, RPIA, RPL12, RPL18, RPL18A, RPP38, RPS24, RPS4X, RPSA, RRAD, RRBP1, RRM1, RRM2, RRP1B, RRP7A, RRP8, RTCA, RWDD1, RXRB, SACK1G, SAFB, SALL2, SALL3, SAR1A, SC5D, SCAF4, SCAF8, SCAMP1, SCAMP3, SCD, SCML2, SCRN1, SCYL1, SDAD1, SDR42E1, SEC11A, SEC16A, SEC23B, SEMA4C, SEMG2, SEPTIN4, SERBP1, SETD5, SF3B1, SFMBT1, SH3GLB1, SH3PXD2A, SIGMAR1, SIKE1, SKI, SLC10A3, SLC10A7, SLC11A2, SLC12A7, SLC16A9, SLC19A3, SLC1A4, SLC20A1, SLC25A1, SLC25A12, SLC25A13, SLC25A19, SLC25A24, SLC25A32, SLC25A4, SLC27A2, SLC30A1, SLC30A7, SLC33A2, SLC35F1, SLC35F6, SLC38A1, SLC38A2, SLC38A5, SLC38A7, SLC5A6, SLF2, SMARCA1, SMARCA4, SMARCAD1, SMARCB1, SMARCC1, SMARCC2, SMARCD1, SMC1A, SMCR8, SMG1, SMG7, SNAP23, SNRPA, SNRPE, SNX12, SNX17, SOCS1, SOCS7, SOD2, SON, SOX13, SOX9, SP1, SP100, SPATA12, SPCS3, SPN, SPR, SPRING1, SPRYD4, SPRYD7, SPTBN2, SRCAP, SSR1, ST13, STAT2, STEAP3, STIM1, STIP1, STK38, STK4, STRN, STX3, SUMO1, SUMO2, SUOX, SUPT16H, SUPT20H, SURF4, SYNE1, SYNE2, SYNGR2, SYNJ2BP, SYT1, SZRD1, TAB2, TAF9, TAF9B, TBC1D13, TBC1D15, TBC1D19, TBC1D20, TCOF1, TENM3, TERF2IP, TES, TGFBR1, TGFBR3, TGOLN2, THBS1, THEM6, THOC5, THYN1, TIAM1, TIMCC, TIMM23, TIMM50, TIMM8A, TIMM9, TJP1, TLCD3A, TLN1, TLNRD1, TLR4, TMED4, TMED5, TMEM115, TMEM167A, TMEM201, TMEM33, TMEM63B, TMEM65, TMTC3, TNFRSF10B, TNFSF12, TNFSF9, TNPO1, TNRC6B, TOE1, TOMM40L, TOR4A, TOX3, TPBG, TPD52L2, TPM4, TPP2, TPT1, TRABD, TRAPPC1, TRAPPC10, TRIM24, TRIM28, TRIM71, TRIP12, TRMO, TRMT1, TRNT1, TRUB2, TSC22D2, TSEN15, TSLIG1, TSPAN3, TST, TTC9C, TTLL12, TUBA1B, TUBA1C, TUBB, TUBB2A, TUBB4A, TUBGCP2, TUBGCP3, TUT1, TUT4, TXLNA, TXLNG, TXNL4A, TYMS, UBA1, UBA3, UBAP2L, UBE2A, UBE2D2, UBE2D3, UBE2I, UBE2M, UBE2Q1, UBXN2B, UBXN8, UCK1, UCK2, UGT8, UHRF1, UNC13B, UNC13D, USO1, USP10, USP14, USP15, USP22, USP38, USP47, USP54, UTP15, UTP6, UTRN, VAMP3, VCF1, VCL, VIRMA, VMA22, VPS28, VPS39, VPS41, VPS51, VWA8, WARS2, WASF1, WASL, WBP11, WDCP, WDR25, WDR26, WDR3, WDR33, WDR4, WDR55, WDR74, WDR75, WLS, WNK1, XPO5, XPO7, XRN1, XYLT2, YAE1, YAP1, YEATS2, YIPF3, YLPM1, YOD1, YTHDC1, YWHAE, YWHAZ, ZBTB37, ZBTB5, ZC3H11A, ZC3HAV1, ZC3HAV1L, ZCCHC3, ZCCHC9, ZER1, ZFAND4, ZFHX4, ZMYM2, ZNF106, ZNF148, ZNF200, ZNF207, ZNF264, ZNF28, ZNF3, ZNF317, ZNF417, ZNF426, ZNF443, ZNF460, ZNF507, ZNF556, ZNF566, ZNF578, ZNF581, ZNF584, ZNF587, ZNF606, ZNF609, ZNF611, ZNF629, ZNF644, ZNF652, ZNF687, ZNF738, ZNF774, ZNF799, ZNF8, ZNF805, ZNF841
Column: 13195_2021_862_MOESM3_ESM.xlsx-Additional_file_3-hsa-let-7b-5p
Caption: There were **3**  Additional file 3. The target genes of the DEmiRNAs identified by meta-analysis and ABMDA

Paper: PMC8272278 (part 2 of 3)
